Gene lists read by software from the paper's tables and supplementary files (Rummagene). Names were converted to human gene symbols, whatever the organism studied; row order is not kept.

Genes (89): FGFR3, PRKDC, DPYD, ERBB2, XPC, AXL, CSMD3, PML, ERCC5, IDH1, DCC, RNASEL, PTCH1, BRIP1, RALGDS, USP9X, MTR, PTPRT, AKAP9, FLT4, PIK3R2, GNAS, FGFR4, AKT1, ERBB3, NLRP1, IGF2R, RUNX1, MTRR, PLCG1, TLR4, LTF, FLT3, PKHD1, PIK3CA, NCOA2, FANCD2, CDH5, SF3B1, ITGB2, AFF3, FN1, PDE4DIP, ESR1, ADAMTS20, SDHC, RNF213, KNL1, ADGRB3, KIT, NUP98, LRP1B, EPHA3, AURKA, MYH9, MAGI1, CDH11, STK36, TSC1, COL1A1, ADGRL3, NCOA4, SYNE1, EGFR, AURKB, MUTYH, WRN, KMT2C, CHEK1, BCL9, FANCA, DST, PMS2, TET2, MYH11, MYCL, CDH20, IL7R, SAMD9, PAX5, NIN, ALK, CYP2C19, FLCN, TRIM33, TET1, ASXL1, ITGB3, HSP90AA1
Column: 2162-3619-3-18-S4.xlsx-Tabelle1-Gene
Caption: blood derived DNA using the Ion AmpliSeq™ Comprehensive Cancer Panel comprising all exons of **4**  Additional file 4: Table S3Variants detected by the AmpliSeq Comprehensive Cancer panel and Ion Proton sequencing  Click here for file

Genes (448): EXT1, AFF4, MNX1, CCND2, MAF, SYK, PMS1, CBFA2T3, MYC, ATP6AP1, TFRC, ETV1, RANBP17, TSC1, RBM15, NFIB, FANCC, SEPTIN5, MTCP1, TP53, CNBP, VHL, HOXD11, REL, TEAD1, IL21R, MPL, HOOK3, PPP1R10, PATZ1, POU5F1, ABL1, KRT18, ERCC3, NF1, SRSF3, MYCN, OLIG2, PLAG1, GMPS, FUS, RAF1, QSOX1, GNAS, SS18L1, MDM4, MAML2, TSC2, MET, EPS8L1, MSH6, ERCC5, DICER1, STK11, IDH2, GAS7, DDX10, CREB1, SMO, ALK, ZNF331, GOPC, ZNF217, XPA, KMT2A, KTN1, AFDN, CDK4, KRAS, ATM, HOXC11, CREBBP, FANCF, PHOX2B, RUNX1T1, BLM, CHEK2, CLDN3, HSP90AB1, AKT2, BRCA1, BIRC3, ZMYM3, SFPQ, FH, RET, SOCS1, BUB1B, ACE, NUMA1, CP, ZNF521, SETD2, NF2, NKX3-1, CFH, CYLD, FNBP1, ITK, SRGAP3, PAX7, DEK, RPN1, FSTL3, GATA3, ABHD12, PTPN11, JUN, TCL1A, CDK6, HRAS, ELK4, ELF4, BCL7A, SMARCA4, POU2AF1, RHOH, MLH1, CHCHD7, FAT4, TET2, TPR, TNFRSF17, PER1, SSX1, EIF4A2, CEBPA, APC, RUNX1, FCRL4, BCL9, PMS2, EXT2, GLYATL1, CDH11, LPP, SMAD4, RPL22, NUP214, LYL1, SS18, PAFAH1B2, AMER1, NTRK1, FOXO4, WT1, CBL, TMPRSS2, FOXL2, ATP2C1, ABL2, WAS, LUM, PCM1, PIK3CD, GPC3, RB1, ETV5, BRD4, HOXA11, NCAM1, EWSR1, TSHR, CCND1, PALB2, DDB2, KNG1, MRTFA, PAX3, SERPINA6, MALT1, TLX3, SEPTIN6, FASN, THRAP3, CDC42EP1, CARD11, FLT3, STS, EPS15, BRCA2, TCF3, FOXO3, NOTCH1, NTRK3, FANCE, LMO1, STMN1, P2RY8, FOLH1, PML, NACA, MAFB, NPM1, TET1, PBX1, KNL1, GPHN, IRF4, HOXD13, ZNF384, GDF15, ACSL3, LOC124903372, ETV4, ERC1, TRIM28, EGFR, EP300, HMGA1, PDGFRB, EZH2, PAX5, MLLT10, IGFBP7, CRLF2, FGFR1, JAK1, MSH2, TRIP11, APOH, FANCD2, ETV6, PICALM, COPE, SDHD, PTCH1, PSAP, PRG4, SLC45A3, TFG, ERCC4, BRAF, SUFU, ASXL1, MLLT3, HLF, COL1A1, MLF1, GATA2, FOXO1, MN1, NSD3, MSR1, HNRNPA2B1, TRIM27, CCND3, HMGA2, LCK, MYCL, CLP1, TNFAIP3, USP6, TPM3, TTL, CHN1, CBLB, ASPN, TCEA1, MYH11, NLRP2, ERBB3, TAL2, NFKB2, RAD51B, BRD3, CLTCL1, SH3GL1, KAT6A, EML4, FOXP1, NRAS, MECOM, FANCG, WRN, LMO2, MLLT1, SBDS, CCNB1IP1, BCL10, TFE3, BTG1, GATA1, TCF12, AKAP9, CCDC6, SPARCL1, SERPINC1, TRIM33, TFEB, SSX2, PIK3R1, ARNT, CEP43, KAT6B, FANCA, ABI1, NCOA1, JAK3, HIP1, AZGP1, CAPNS1, ASPSCR1, IDH1, NIN, CTNNB1, LIFR, MYB, TAL1, CD74, HPX, PAX8, OMD, NOTCH2, HOXA9, DDX6, ACKR3, KDR, BCR, MSI2, NONO, KDSR, PTEN, NR4A3, BCL6, PRCC, PCSK7, HOXC13, PRRX1, TLX1, AFF3, MEN1, MITF, CARS1, SET, ACSL6, FGFR2, MUTYH, CANT1, IL6ST, MSN, NSD2, FLI1, HERPUD1, KLF6, RAP1GDS1, LHFPL6, CDX2, NSD1, PZP, CDH1, RABEP1, SDHB, CIITA, PDE4DIP, ADCY3, TOP1, TFPT, DDIT3, FEV, NCKIPSD, PSIP1, PRDM16, CREB3L2, ELL, CDKN2C, FCGR2B, KIAA1549, MDM2, ERBB2, BCL11A, GOLGA5, PIK3CA, SDHC, CCNL1, DDX5, SUZ12, ERCC2, LCP1, CIC, PRF1, CBLC, PDGFRA, SMARCB1, MUC1, FBXW7, GNAQ, ELN, KIT, CLTC, GOLM1, BCL3, MYH9, FGFR3, EEF1A1, JAZF1, ATIC, IKZF1, PPARG, FAS, ABCC4, PIM1, CRTC1, BMPR1A, ATF1, JAK2, HOXA13, FIP1L1, NCOA2, ARHGEF12, RECQL4, ERG, MAP2K4, PRKAR1A, TPM4, BCL11B, NUP98, CHIC2, ROS1, RBP2, CD9, TRPM4, CDC73, LASP1, AKT1, CD79A, CPN2, MFAP4, ZBTB16, CBFB, IL2, SLC19A2, CRTC3, KLK2, RHOC, BTD, CTSD, BRIP1, LAMB2, FOXA1, MLLT11, COX6C, RARA, LYPLA1, XPC, BCL2, CD79B, PDGFB
Column: 2162-3619-3-18-S1.xls-Tabelle1-Gene_ID
Caption: these genes on a solid capture array by NimbleGen (Roche). Captured targets (Additional file **1**)  Additional file 1: Table S1Target regions of the NimbleGen capture array and the AmpliSeq Comprehensive Cancer panel  Click here for file

Genes (39): BRIP1, WRN, BUB1B, TFRC, PAFAH1B2, GOLGA5, CPN2, TNFRSF17, TMPRSS2, SETD2, BCR, FLT3, PZP, APC, ERBB2, ALK, KNL1, SPARCL1, ATM, BCL9, KIAA1549, BRCA1, THRAP3, AKAP9, PDE4DIP, MYCL, FAT4, BLM, NCOA2, CFH, NUP214, USP6, TET1, PDGFRB, CP, FANCC, CDH11, RECQL4, ASXL1
Column: 2162-3619-3-18-S2.xlsx-Tabelle1-Gene
Caption: We applied a cancer gene panel containing 4**2**  Additional file 2: Table S2Variants in the coding region identified by 454 GS Junior and overlap with the variants identified by the AmpliSeq Comprehensive Cancer panel and Ion Proton sequencing  Click here for file

Genes (7): PTPRT, PDE4DIP, AKAP9, TET2, KIT, CDH5, RUNX1
Column: 2162-3619-3-18-S5.xlsx-Tabelle1-Gene
Caption: of the amplicons were covered at least 100-fold and more than 81% at least **5**  Additional file 5: Table S4Filtered somatic variants potentially involved in SM-CMML pathogenesis detected by the AmpliSeq Comprehensive Cancer panel and Ion Proton sequencing  Click here for file

Paper: PMC4100747
